Paper: PMC7775912
Source: Rummagene, which extracts columns of genes from supplementary tables. Genes are given as human symbols even where the study used another organism, and not in the table's order.

Column: v1.xml-Table_2-Antibody
Genes (9): NPTX2, SMOC1, MAP2, MT-CO1, SYP, ALDH1L1, IMMT, DUSP26, SST

Column: v1.xml-Table_3-Gene_Symbol
Genes (5): SLC30A3, SPP1, NPTX2, SST, CHGA

Column: v1.xml-Table_4-Gene_Symbol
Genes (5): SMOC1, IMMT, MDK, ATP4A, RALA
